Gene lists read by software from the paper's tables and supplementary files (Rummagene). Names were converted to human gene symbols, whatever the organism studied; row order is not kept.

Genes (26): AGT ALDOB APCS APOC3 APOD C1QC C7 C8G CFI CPN2 F5 FGA GC GSN IGFALS LBP LRG1 LUM ORM2 PGLYRP2 PKM SERPINA1 SERPINA6 SERPINA7 SERPINF1 SERPINF2
Column: DM2014-698383.nxml--Gene_symbol
Caption: implications in burn injury or sepsis [23–25]. These potentially PF-associated proteins are listed in **Table 2**  List of 27 potentially purpura fulminans-associated proteins (SpCPF/N ≥ 2 or ≤0.5) identified by HPLC-Chip/MS across the two biological groupsAGTALDOBAPCSAPOC3APODC1QCC7C8GCFICPN2F5FGAGCGSNIGFALSLBPLRG1LUMORM2PGLYRP2PKM2SAASERPINA1SERPINA6SERPINA7SERPINF1SERPINF2

Paper: PMC3934775
